Source: Rummagene, which extracts columns of genes from supplementary tables. Genes are given as human symbols even where the study used another organism, and not in the table's order.

Genes (12): AEBP1, COL1A2, COL3A1, COL5A2, COL6A3, CRISPLD2, CTSK, DCN, FAP, FBN1, LUM, RAB31
Column: 13048_2023_Article_1103.nxml--Gene
Caption: genes were found to be associated with EOC which are coexpression with SLFN5 (Table **4**)  Text mining analysis for 12 genes in PubMed dataset which was the co-expression genes of SLFN5AEBP1COL1A2COL3A1COL5A2COL6A3CRISPLD2CTSKDCNFAPFBN1LUMRAB31

Paper: PMC9901157
